Source: Rummagene, which extracts columns of genes from supplementary tables. Genes are given as human symbols even where the study used another organism, and not in the table's order.

Genes (1857): AADACL2 AANAT ABCB11 ABCC12 ABCC9 ABCG1 ABCG2 ABHD14A ABI3 ABLIM1 ABTB2 ACAT2 ACKR1 ACKR5 ACMSD ACOT4 ACOT8 ACRV1 ACSBG1 ACSL1 ACSM1 ACSM3 ACTN3 ACTRT2 ACY3 ADAM21 ADAM29 ADAM7 ADAMDEC1 ADAMTSL3 ADAMTSL5 ADCY2 ADCY5 ADD3 ADGRE1 ADGRE3 ADGRF4 ADGRG5 ADGRG7 ADH1C ADH7 ADIG ADORA1 ADORA3 ADRA1A ADRA2B ADRA2C AFP AGAP4 AGBL2 AGR2 AGT AGXT AGXT2 AHNAK AHR AHSP AIFM2 AIM2 AJAP1 AKAP12 AKAP3 AKNAD1 AKR1C1 AKR1C2 AKR1C3 AKR1C4 AKR1D1 AKR7L ALDH1A1 ALDH1A2 ALDH1A3 ALDH3B1 ALDH3B2 ALDH8A1 ALDOB ALKAL1 ALKBH7 ALOX12B ALOX5 AMBN AMN AMTN ANGPT4 ANK3 ANKMY1 ANKRD40CL ANXA2 ANXA3 ANXA4 AOAH AOC3 AP5M1 APCDD1 APCS APOA4 APOBEC1 APOBEC2 APOBEC3A APOBEC3C APOBEC3G APOC2 APOL1 APOL5 AQP10 AQP5 AQP8 ARAP1 ARAP3 ARHGAP15 ARHGAP24 ARHGAP8 ARHGEF11 ARHGEF2 ARHGEF7 ARL4A ARMC2 ASAH2 ASAP1 ASB10 ASB16 ASB17 ASCL2 ASGR1 ASGR2 ASIC5 ATP13A4 ATP2B4 ATP4A ATP4B ATP6V0D2 ATP6V1G3 ATP8A2 ATP8B1 AXIN1 AZGP1 AZU1 B4GALT6 BACH1 BANK1 BARHL2 BATF BATF2 BAZ1A BBOX1 BCAN BCAR1 BCAS1 BCL2 BCL7B BDKRB1 BEST4 BHMT BHMT2 BICDL1 BLK BLNK BMP10 BMP8A BNC1 BOLL BPI BPIFA3 BPIFB4 BRF1 BSCL2 BST2 BTN3A2 BTNL2 BTNL8 BTNL9 C14orf39 C19orf33 C1QC C1QTNF5 C1R C1orf115 C1orf87 C1orf94 C3AR1 C3orf22 C4BPA C4BPB C4orf17 C5AR1 C5AR2 C6 C6orf15 C7orf33 C8orf34 C9 CA1 CABP2 CABP4 CABS1 CACNG1 CACNG2 CACNG3 CACNG5 CALCA CALHM1 CALML3 CAMSAP1 CAPG CARD11 CARD9 CARTPT CASP10 CASP14 CASP2 CASP4 CASQ2 CASR CATSPER1 CATSPERT CAVIN3 CBFA2T3 CBLN2 CBX7 CBY2 CCDC47 CCDC54 CCDC60 CCDC68 CCDC69 CCDC70 CCDC80 CCKAR CCL1 CCL11 CCL13 CCL14 CCL15 CCL16 CCL18 CCL2 CCL21 CCL3L1 CCL3L3 CCL4 CCL4L2 CCL5 CCL7 CCL8 CCM2L CCN5 CCNA1 CCND1 CCR1 CCR3 CCR6 CCR7 CCR9 CCT8L2 CD14 CD163 CD163L1 CD1A CD1B CD1D CD1E CD2 CD200R1 CD209 CD244 CD247 CD27 CD300C CD300E CD300LB CD300LF CD302 CD33 CD36 CD3G CD48 CD53 CD72 CD79A CD84 CDA CDC42EP5 CDCP2 CDH1 CDH12 CDH16 CDH17 CDH18 CDH5 CDHR1 CDK15 CDK18 CDX2 CEACAM3 CEACAM4 CEACAM6 CEACAM7 CEACAM8 CELA3B CELSR1 CEP41 CEP85L CER1 CES1 CFAP107 CFAP44 CFH CFHR1 CFHR2 CFHR5 CFTR CHFR CHI3L1 CHI3L2 CHRNA10 CHRNA2 CHRNA5 CHRNA6 CHRNA9 CHRND CHRNG CHST14 CIB3 CIDEB CIDEC CIITA CILP2 CIMAP1A CKM CLC CLCA1 CLCA2 CLCNKA CLDN20 CLDN4 CLEC10A CLEC12A CLEC2A CLEC3A CLEC4C CLEC4D CLEC4M CLEC5A CLEC7A CLPS CLXN CMA1 CMKLR1 CMTM2 CNBD2 CNGA1 CNKSR1 CNNM1 CNR2 CNTN4 CNTNAP2 CNTNAP3 CNTNAP4 COL14A1 COL17A1 COL5A1 COPA COQ4 COX7A1 COXFA4L3 CPA4 CPD CPN1 CPNE8 CRB3 CRCT1 CREG1 CREM CRNN CRYM CSAD CSF1R CSF2 CSH2 CSN1S1 CSN3 CSPG5 CSRP3 CST11 CST2 CST5 CST9L CSTA CTHRC1 CTNNAL1 CTPS1 CTSG CTSW CUEDC1 CUL7 CX3CR1 CXCL1 CXCL10 CXCL13 CXCL17 CXCL6 CXCL8 CYB5R2 CYGB CYLC2 CYP1A2 CYP21A2 CYP2A13 CYP2A7 CYP2B6 CYP2C9 CYP2E1 CYP2F1 CYP3A4 CYP4B1 CYP4F11 CYP4F12 CYP4F2 CYP4F3 CYP4Z1 CYP8B1 CYRIA CYSLTR2 CYTH4 CYYR1 DAB2IP DAND5 DAW1 DCANP1 DCD DCDC2 DCLK1 DCT DDO DDX4 DEFA1 DEFA5 DEFB1 DEFB103A DEFB105A DEFB106A DEFB118 DEFB119 DEFB126 DEFB129 DEFB132 DENND2D DGCR6 DGKE DHRS3 DIO2 DIO3 DIPK1B DKK4 DLC1 DLK1 DLX1 DLX5 DMBX1 DMC1 DMKN DMRT2 DNAJC5B DNASE2B DOCK2 DOCK5 DOCK9 DOK2 DPT DPYS DRD2 DRD5 DSC1 DSC3 DSG1 DSG4 DYRK4 ECHDC3 EDDM3B EDNRA EFCAB3 EGFL7 EGR4 EHF EHHADH ELANE ELF3 ELN ELOB ELSPBP1 EMCN EML1 EML2 EMP1 EMP3 EN2 ENG ENPP6 ENTPD3 EPB41L3 EPB42 EPCAM EPHA1 EPHX3 EPHX4 EPO EPPIN EPS8L1 EPX EPYC ERG ERP27 ESRP2 EXO5 EXOSC2 F11 F2RL1 FABP2 FABP5 FABP7 FAM107B FAM167B FAM180A FAM193A FAM43B FAR2 FARP1 FBLIM1 FBLN2 FBN2 FBXO2 FCAR FCER1A FCER2 FCGBP FCGR2A FCGR2B FCGR3A FCGR3B FCMR FCN1 FCRL1 FCRL2 FCRL3 FCRL4 FDCSP FERD3L FERMT3 FFAR1 FFAR3 FGA FGF19 FGF21 FGF7 FGFBP1 FGG FHL2 FKBP10 FLG FLT3 FMOD FNDC11 FNDC3B FNDC8 FOLR1 FOLR2 FOLR3 FOXA1 FOXA2 FOXB1 FOXD3 FOXE3 FOXS1 FPR1 FPR2 FPR3 FRK FSCB FSD1 FSHB FTH1 FUT1 FUT5 FUT7 FXYD2 FYB1 FZD6 FZD9 G6PC1 GABRA5 GABRA6 GALNT14 GALNT17 GALNT3 GALNT5 GALNTL5 GALR3 GARIN6 GAS2L2 GAS6 GATA4 GATA6 GBP3 GBP6 GBX2 GC GCKR GCM2 GCNT1 GCSAM GCSAML GDF2 GDF3 GET3 GFAP GFI1 GFRA4 GFRAL GGT1 GHDC GK2 GLI2 GLS2 GLT1D1 GML GNA11 GNA14 GNAS GNAT2 GNG4 GOLM1 GP2 GPC2 GPR132 GPR15 GPR152 GPR160 GPR17 GPR22 GPR25 GPR27 GPR35 GPR4 GPR42 GPR6 GPR62 GPR78 GPR83 GPR85 GPRC5A GPSM2 GPX5 GRAP GRAP2 GREM1 GRIA4 GRIN2B GRIN3A GRM6 GRM8 GSDMC GSTA3 GSTA5 GTSF1L GUCA1A GUCA1C GUCY2C GUCY2D GYPE GZMB GZMH H1-1 H1-3 H2AC13 H2AC14 H2BC11 H3C6 H4C11 H4C12 H4C6 H4C9 HABP2 HAMP HAND2 HAO2 HAPLN2 HAVCR2 HBA1 HBA2 HBB HBE1 HBG2 HBQ1 HBZ HCAR1 HCK HCN1 HDAC1 HDAC11 HDAC7 HDHD5 HENMT1 HES6 HESX1 HEYL HFM1 HHATL HHEX HIF3A HIPK2 HIPK4 HJV HK3 HLA-DPA1 HLA-DPB1 HLA-DQA2 HLA-DQB2 HLA-DRB5 HMGA1 HMOX2 HNF4A HNRNPF HOXA11 HOXA13 HOXA2 HOXA3 HOXA4 HOXA6 HOXA7 HOXA9 HOXB1 HOXB2 HOXB3 HOXB4 HOXB6 HOXB8 HOXC11 HOXD10 HOXD11 HOXD12 HOXD13 HOXD3 HOXD4 HOXD8 HOXD9 HPD HPR HPX HRC HSD17B13 HSD17B4 HSD3B1 HSPA12B HSPA2 HTN1 HTN3 HTR1E HTR2B HTR3A HTR3B HTR3C HTR3D HTR5A HTR7 HUS1 HYAL4 HYI HYLS1 IAPP ICAM2 ICAM4 ICMT IER3 IFI16 IFI35 IFI44 IFIH1 IFITM3 IFNA1 IFNA13 IFNA16 IFNA2 IFNG IFNL1 IFNL3 IFNW1 IGF2BP1 IGFBP7 IGLL1 IKZF1 IL10RB IL17B IL18 IL18RAP IL19 IL1A IL1B IL1R1 IL21 IL21R IL22RA1 IL23A IL24 IL27 IL2RA IL31RA IL32 IL33R IL36B IL36G IL37 IL38 IL4I1 IL5RA IL7R IMPG1 INA INHBC INHBE INPP4B INS IQCF1 IQCF2 IQSEC1 IRAG1 IRF5 IRF8 IRGC IRX2 IRX4 ISG20 ISG20L2 ISL1 ISM2 ITGAX ITGB1BP1 ITGB2 ITGB7 ITGBL1 ITIH1 ITIH2 ITIH3 ITK ITLN1 IVL IZUMO1 IZUMO2 JAML JCHAIN KCNA1 KCNA3 KCNC1 KCNC3 KCNC4 KCND3 KCNG3 KCNH5 KCNIP3 KCNJ14 KCNK12 KCNK17 KCNK18 KCNK5 KCNMB1 KCNQ1 KCNQ4 KCNS2 KCNS3 KEL KHDRBS2 KHNYN KIF12 KIR2DL1 KIR3DL1 KIR3DL2 KIR3DL3 KL KLB KLF1 KLF11 KLF14 KLHDC7A KLHL1 KLK1 KLK10 KLK11 KLK2 KLK3 KLK5 KLK9 KLRB1 KLRG1 KREMEN1 KRT1 KRT13 KRT14 KRT15 KRT16 KRT17 KRT20 KRT23 KRT28 KRT32 KRT33B KRT34 KRT36 KRT38 KRT72 KRT75 KRT78 KRT82 KRT9 KRTAP1-1 KRTAP10-8 KRTAP11-1 KRTAP13-1 KRTAP13-3 KRTAP13-4 KRTAP15-1 KRTAP17-1 KRTAP19-1 KRTAP19-2 KRTAP20-1 KRTAP20-2 KRTAP21-1 KRTAP21-2 KRTAP22-1 KRTAP26-1 KRTAP4-2 KRTAP4-4 KRTCAP3 KRTDAP LACRT LAIR2 LALBA LAMA3 LAMC2 LAT2 LAX1 LBP LCE1A LCE1B LCE1C LCE1D LCE1E LCE1F LCE2B LCE2C LCE2D LCE3A LCE3C LCE3D LCE3E LCE4A LCE5A LCN1 LCN6 LDB3 LDHAL6A LDHC LECT2 LEFTY2 LEP LGALS2 LGALS8 LGALS9 LHCGR LILRA1 LILRA2 LILRA3 LILRA4 LILRB2 LIMD1 LINGO2 LIPH LMAN1L LMO2 LMO7 LMTK1 LPA LPAR3 LPCAT2 LPO LPXN LRMDA LRRC15 LRRC25 LRRC3 LRRC56 LRRC61 LRRC75A LRRC8C LRRFIP1 LRRN4 LTA LTB4R LTC4S LUM LY6D LY6H LY6K LY9 LY96 LYLDT1 LYPD5 LYZ LYZL2 LYZL4 LYZL6 MAB21L1 MACROH2A1 MAFB MALL MAPK15 MAPRE3 MARCHF10 MARCO MAS1L MASP1 MBL2 MBP MC3R ME1 MEGF10 MEGF11 MEP1A MEST MFNG MGMT MGP MIA2 MIOX MIPOL1 MKNK1 MLIP MLN MLNR MLX MMP14 MMP19 MMP26 MMP3 MMP7 MMP9 MNDA MOG MOGAT2 MORF4L1 MOV10L1 MPL MPO MPP7 MPZ MRGPRX1 MRGPRX2 MRGPRX4 MROH7 MRPL41 MS4A1 MS4A12 MS4A2 MS4A3 MS4A5 MS4A6A MS4A6E MS4A7 MSC MSH3 MSLN MSMB MSR1 MSTN MSX1 MSX2 MT1G MTNR1B MTSS1 MTURN MUC3B MUC5AC MUCL1 MX2 MYBPC1 MYF5 MYH1 MYH4 MYH6 MYL2 MYL4 MYL5 MYLK2 MYO1A MYO1B MYO3A MYOC MYOD1 MYOT MYOZ3 NAGS NAT2 NAT8 NBL1 NDUFAF6 NEBL NEFH NEFM NES NETO1 NEU4 NEUROG1 NFAM1 NFATC2 NFE2L3 NFKBIZ NHERF1 NHERF2 NHLH1 NHLRC1 NID1 NKAIN4 NKX3-1 NKX3-2 NLGN2 NLRC5 NLRP10 NLRP11 NLRP14 NLRP3 NLRP5 NLRP8 NMBR NMUR2 NNAT NNMT NOL10 NOMO1 NOS1 NOTCH4 NOX3 NPAS4 NPC1L1 NPPA NPR3 NPSR1 NPTX2 NPY NPY5R NR0B2 NR1I3 NRDE2 NTF3 NTF4 NTN3 NTS NUAK1 NUDT4 OAS1 OAS2 OBP2B ODAM OLAH OLFML2A OLR1 ONECUT2 OPN5 OPRM1 OPRPN OR10A4 OR10A5 OR10H2 OR10J1 OR12D2 OR12D3 OR1A2 OR1D2 OR1F1 OR1G1 OR1N1 OR2A4 OR2B2 OR2C3 OR2F1 OR2L13 OR2W1 OR51B4 OR51E2 OR5I1 OR5V1 OR6A2 OR7A5 OR7C1 OR7C2 ORM1 ORM2 OSBPL5 OSCAR OTOP1 OTX2 OVGP1 OXT P2RY6 P4HA2 P4HA3 PADI4 PAK2 PANX3 PAPPA2 PAQR6 PAQR9 PARP12 PARVG PATE1 PATE2 PAX3 PAX4 PAX9 PCDHAC2 PCDHB12 PCDHB14 PCDHB15 PCDHB16 PCDHB2 PCDHB3 PCDHB5 PCDHB6 PCDHGA12 PCDHGB7 PCK1 PCOLCE PCSK6 PDCD1LG2 PDE3B PDE4C PDE4D PDE6B PDE6C PDE6H PDILT PDLIM2 PDYN PDZRN4 PEAK3 PELI1 PENK PGAM2 PGK2 PGLYRP3 PGM5 PGR PHF20 PHLDA2 PHOX2B PHYHD1 PI15 PI3 PIGR PIP PIP4K2A PIPOX PITX1 PITX2 PKD2 PKDREJ PKHD1 PKLR PKMYT1 PKN1 PKP1 PKP2 PLA2G1B PLA2G3 PLA2G4E PLA2R1 PLAC8 PLCB2 PLCL1 PLCZ1 PLEKHA4 PLEKHN1 PLEKHS1 PLGLB2 PLOD3 PLPP7 PLSCR2 PLSCR4 PMAIP1 PMP2 PNLIPRP2 PODN POLD1 PON3 POPDC2 POU1F1 POU3F1 PPARG PPARGC1B PPEF2 PPP1CC PPP1R3A PPP1R3B PPP1R7 PPP3R2 PRAC1 PRAMEF1 PRAMEF2 PRB2 PRB4 PRDM11 PRDM14 PRDM7 PRG2 PRG3 PRG4 PRKCB PRKCH PRKD2 PRLHR PRLR PRMT2IP PROCA1 PROCR PRODH2 PROP1 PRPH PRRG2 PRRT1 PRSS1 PRSS16 PRSS21 PRTN3 PRX PSD3 PSD4 PSG2 PSG4 PSG9 PSMB2 PSTPIP1 PTF1A PTGDR PTGDR2 PTGDS PTGER2 PTGER3 PTGES PTH PTH1R PTH2R PTTG2 PVALB PYGO1 PYHIN1 PYY PZP RAB37 RAB4A RAB5C RAB8A RAG1 RALBP1 RALGDS RANBP1 RAPSN RARA RASEF RASGRF1 RASGRF2 RASL10A RASSF6 RAX2 RBFA RBP1 RBP3 RCAN2 RDH5 RDH8 REG1A REG3A RELB RELN RETN RETNLB RFPL1 RFPL3 RFX6 RGCC RGPD5 RGS10 RGS18 RGSL1 RHAG RHBDD1 RHOH RIBC2 RIMBP2 RIMS3 RIN2 RIPK3 RIPPLY3 RLN3 RMDN2 RNASE1 RNASE2 RNASE3 RNF133 RNF149 RNF186 RNF207 RNF217 RNF220 ROR2 RORC RPA3 RPE65 RPL26L1 RPL31 RPL39L RPL3L RSPH9 RTEL1 RTKN RTP3 RUNDC3B RUNX3 RYR2 S100A10 S100A12 S100A16 S100A2 S100A8 S100A9 S100B SAA1 SAA2 SAA4 SACK1F SALL4 SCARA5 SCGB1D1 SCGB1D2 SCGB3A1 SCGB3A2 SCN7A SCN9A SCNN1D SCP2D1 SCRN1 SCRT1 SDR16C5 SDR9C7 SDS SEC14L3 SEC14L4 SECTM1 SELE SELENOP SELL SELP SEMA3F SEMG1 SEMG2 SERPINA1 SERPINA10 SERPINA4 SERPINA6 SERPINB1 SERPINB10 SERPINB12 SERPINB2 SERPINB3 SERPINB4 SERPINB5 SERPINB7 SFRP1 SFTPB SFTPD SGCB SGCZ SH2D3C SH2D4B SH3BP5 SHB SHROOM3 SIGLEC11 SIGLEC12 SIGLEC7 SIGLEC9 SIM1 SIM2 SIRPB2 SIRPD SKAP1 SLA2 SLAMF1 SLAMF7 SLAMF8 SLC10A2 SLC11A1 SLC12A5 SLC13A5 SLC14A1 SLC15A3 SLC15A4 SLC17A1 SLC17A4 SLC17A8 SLC18A1 SLC1A6 SLC22A16 SLC22A6 SLC25A11 SLC25A21 SLC25A39 SLC25A47 SLC26A3 SLC27A2 SLC27A6 SLC28A1 SLC2A13 SLC2A14 SLC2A5 SLC2A9 SLC30A8 SLC34A1 SLC34A2 SLC35F3 SLC36A2 SLC36A3 SLC3A1 SLC43A3 SLC52A3 SLC5A1 SLC5A10 SLC5A2 SLC5A7 SLC5A8 SLC67A1 SLC6A15 SLC6A18 SLC7A11 SLC8A2 SLCO1B1 SLCO1C1 SLCO2B1 SLIT2 SLPI SLURP1 SMCO4 SMCP SMCR8 SMOC1 SMPD3 SMR3B SND1 SNRK SNRPN SNX20 SNX9 SOCS1 SOCS2 SOCS3 SOCS4 SOX10 SOX14 SOX17 SP100 SP110 SP140 SPACA3 SPAG11B SPAG6 SPAM1 SPATA12 SPATA18 SPATA31E1 SPATA7 SPATS1 SPDEF SPDYA SPI1 SPIC SPINK14 SPINK5 SPINT2 SPMIP5 SPOCK3 SPON2 SPP1 SPRR1A SPRR1B SPRR2A SPRR2D SPRR2E SPRR3 SPRR4 SPTA1 SRARP SRD5A2 SSC4D SST SSTR1 SSTR4 SSUH2 ST6GALNAC1 ST8SIA2 STAB1 STAP1 STAT5A STAT6 STATH STEAP1 STEAP3 STEAP4 STRC STYK1 SULT1A1 SULT1A2 SULT1C2 SULT2B1 SUMO3 SUN1 SURF4 SUSD1 SVIL SYCP1 SYK SYN2 SYNC SYNGR2 SYNJ2 SYNM SYNPO2L SYT10 SYT2 SYT8 SYTL1 TAC1 TACC2 TACR3 TACSTD2 TAFA4 TAGAP TAL1 TAOK2 TAP1 TAS1R2 TAS2R1 TAS2R38 TAT TBC1D21 TBC1D3 TBC1D3C TBP TBR1 TBX2 TBX20 TBX3 TBX4 TBX5 TBXAS1 TCERG1L TCF12 TCF21 TCIM TCN1 TCN2 TDRD5 TDRD9 TECTA TENT5B TES TEX101 TEX15 TFAP2B TFF2 TFF3 TGM1 TGM3 TGM6 TH THEM5 THEMIS2 THRB THY1 TIMD4 TIMP4 TINAG TINCR TIPARP TJP3 TKFC TLCD1 TLCD3B TLE1 TLR2 TLR4 TLR9 TLX1 TLX3 TM4SF1 TM4SF4 TM7SF2 TMC8 TMCO5A TMEM106A TMEM129 TMEM52B TMEM71 TMEM92 TMOD3 TMOD4 TMPRSS11B TMPRSS11D TMPRSS11F TMPRSS15 TNFRSF10A TNFRSF10D TNFRSF12A TNFRSF1B TNFRSF9 TNFSF11 TNFSF12 TNFSF15 TNFSF4 TNFSF8 TNFSF9 TNNT1 TNP1 TNP2 TNXB TOB1 TOMM20L TOX2 TP53I3 TP53TG3 TP73 TPH1 TPM3 TPSD1 TRAF3IP3 TRAM1 TREM1 TREM2 TREML2 TRHDE TRHR TRIM15 TRIM31 TRIM36 TRIM38 TRIM40 TRIM48 TRIM49 TRIM58 TRIM63 TRIM74 TRMU TRPA1 TRPM1 TRPM2 TRPV5 TRPV6 TSC2 TSGA13 TSHB TSLP TSPAN32 TSPYL5 TSSK3 TTLL2 TTLL6 TTR TUBA1C TUBB6 TWIST1 TWSG1 TXK TYR UBA7 UBD UBIAD1 UBL4B UBQLN3 UBXN10 UCK1 UCN2 UGT1A10 UGT1A3 UGT1A6 UGT1A7 UGT2A1 UGT2A3 UGT2B28 UGT2B4 UGT2B7 UGT3A1 UHRF1 ULK2 UMOD UNC45B UNC93A USH1C USH2A USP10 USP44 USP6 VAX1 VAX2 VDAC1 VNN1 VPREB1 VPS37B VRK2 VSTM1 VSTM2L VSX2 VTI1A VWA1 WDR41 WDR49 WDR64 WFDC10B WFDC11 WFDC12 WFDC13 WFDC2 WFDC6 WFDC8 WFDC9 WFIKKN2 WNK2 WNT10B WNT2 WNT8A WT1 XAF1 XCL1 XCL2 XCR1 ZACN ZBED2 ZDHHC21 ZFP41 ZFP42 ZKSCAN7 ZMYM2 ZNF177 ZNF22 ZNF536 ZNF540 ZNF560 ZNF677 ZNF683 ZNF8 ZP3 ZP4 ZSCAN1
Column: pone.0089376.s005.xlsx-Sheet1-SYMBOL
Caption: controls showed 2445 CpG sites (2018 genes) were differentially methylated between GBM and normal. **Table S3**  The complete list of 2452 differentially methylated CpG sites, their median β difference and statistical significance levels from our TCGA validation dataset. (XLSX)  Click here for additional data file

Genes (1511): A1CF A2M AADACL2 ABCB11 ABCC12 ABCC2 ABCC9 ABCG1 ABHD14A ABI3 ABLIM1 ACAP3 ACKR1 ACMSD ACOT4 ACRV1 ACSBG1 ACSL5 ACSM1 ACSM3 ADAM21 ADAM29 ADAM7 ADAMDEC1 ADAMTS18 ADAMTS4 ADAMTSL5 ADCY5 ADGRE1 ADGRE3 ADGRG5 ADGRG7 ADRA1A ADRA2B ADRA2C AGR2 AGT AGXT AHR AHSG AIFM2 AIM2 AJAP1 AKAP7 AKNAD1 AKR1C1 AKR1C2 AKR1C4 AKR1D1 AKT3 ALDH1A2 ALDH1A3 ALDH3B1 ALDH8A1 ALDOB ALKAL1 ALOX5 AMTN ANGPT4 ANGPTL3 ANK1 ANK3 ANKMY1 ANKRD1 ANKRD40CL ANXA2 ANXA3 ANXA4 AOAH AOC3 APCDD1 APCS APOA4 APOBEC1 APOBEC2 APOBEC3A APOBEC3C APOBEC3G APOC2 APOH APOL1 APOL5 AQP10 AQP5 AQP8 AQP9 ARB2A ARHGAP24 ARHGAP27 ARHGAP8 ARHGEF11 ARHGEF19 ARTN ASAH2 ASAP1 ASB16 ASB17 ASB4 ASCL2 ASGR1 ASGR2 ASIC5 ATP13A4 ATP4A ATP4B ATP5MC2 ATP6V0D2 ATP6V1G3 ATP8A2 ATP8B1 AXIN1 AZGP1 B3GNT5 BANK1 BARHL2 BBOX1 BCAN BCAS1 BCL2L14 BCL7B BDKRB1 BEST4 BHMT BHMT2 BMP10 BMP4 BNC1 BNC2 BOK BOLL BPIFA3 BPIFB4 BRF1 BTBD6 BTNL2 BTNL8 BTNL9 C14orf39 C1QC C1QTNF5 C1QTNF6 C1R C1RL C1orf115 C1orf87 C1orf94 C3AR1 C3orf22 C4BPA C4BPB C5 C5AR1 C6 C7 C8orf34 CABS1 CACNG3 CACNG5 CAD CALCA CALML3 CAMK2A CAMSAP1 CARD11 CARD9 CARTPT CASP14 CASP2 CASP8 CASR CATSPER1 CATSPERT CAVIN3 CBFA2T3 CBLN2 CBX7 CBY2 CCDC17 CCDC183 CCDC185 CCDC54 CCDC68 CCDC70 CCKAR CCL1 CCL11 CCL14 CCL15 CCL16 CCL18 CCL2 CCL21 CCL23 CCL3 CCL3L3 CCL4 CCL5 CCL7 CCL8 CCM2L CCN5 CCND1 CCR3 CCR6 CCR7 CCR9 CCT8L2 CD101 CD14 CD163 CD163L1 CD1A CD1B CD1D CD1E CD2 CD200R1 CD209 CD244 CD247 CD27 CD300E CD300LB CD300LF CD33 CD36 CD48 CD53 CD58 CD72 CD79A CD84 CD86 CDA CDCP2 CDH1 CDH12 CDH17 CDH18 CDH5 CDHR1 CDIPT CDK18 CEACAM3 CEACAM4 CEACAM6 CEACAM7 CEACAM8 CELA3B CELSR1 CEP41 CER1 CFAP107 CFAP44 CFAP45 CFH CFHR1 CFHR2 CFHR5 CHI3L1 CHI3L2 CHRM5 CHRNA1 CHRNA10 CHRNA2 CHRNA5 CHRNA6 CHRNB3 CHST14 CHST6 CIB3 CIDEB CIITA CILP2 CKM CLC CLCA1 CLDN20 CLDN4 CLEC2A CLEC4C CLEC4D CLEC4M CLEC7A CLMP CLPS CLXN CMKLR1 CNBD2 CNDP1 CNFN CNGA1 CNGB3 CNR2 CNTN4 CNTNAP2 COL14A1 COL17A1 COL9A1 COX7B2 COXFA4L3 CPA4 CPD CPS1 CRB3 CRCT1 CREM CRISP1 CRNN CRYAB CRYM CSF1R CSH2 CSN3 CSRP3 CST11 CST5 CST9L CTHRC1 CTLA4 CTNNA3 CTPS1 CTRB1 CTSG CTSW CUL7 CX3CR1 CXCL1 CXCL10 CXCL13 CXCL5 CXCL6 CYB5R2 CYLC2 CYP11B2 CYP1A2 CYP2A13 CYP2A7 CYP2C8 CYP2C9 CYP2F1 CYP3A4 CYP3A5 CYP4B1 CYP4F11 CYP4F2 CYP4F3 CYP4X1 CYP4Z1 CYP7A1 CYRIA CYSLTR2 CYYR1 DAB2IP DCANP1 DCD DCDC2 DCLK1 DDX4 DEFA1 DEFA5 DEFB1 DEFB103A DEFB106A DEFB118 DEFB119 DEFB126 DEFB129 DGKE DIO3 DKK4 DKKL1 DLC1 DLK1 DLX5 DMBT1 DMC1 DMKN DMRT2 DNAH8 DNAJC5B DNASE1L2 DNMBP DNTT DOCK2 DOCK5 DOCK8 DOCK9 DOK2 DPEP2 DPT DPYS DRD5 DSC3 DSG1 DSG4 DUSP5 EDAR EDDM3B EDNRA EFCAB3 EFNA2 EGFL7 EGR4 EHF EHHADH ELANE ELAVL4 ELN EMCN EML1 EML2 EMP3 EN2 ENG ENPP3 ENTPD2 EPB41L3 EPB42 EPCAM EPHA1 EPHX3 EPPIN EPS8L1 EPX ERG ERP27 ESM1 ESRP1 EXO5 F11 FAAH FABP2 FABP4 FABP5 FABP7 FAM107B FAM110A FAM135B FAM167B FAM180A FANCE FARP1 FBLN2 FBN2 FBXO2 FCER1A FCER2 FCGBP FCGR1A FCGR2A FCGR2B FCGR3A FCGRT FCMR FCRL2 FCRL3 FCRL4 FDCSP FERD3L FES FFAR1 FFAR3 FGA FGB FGF11 FGFBP1 FGG FGL1 FLG FLT3 FLT4 FMOD FNDC11 FNDC3B FNDC8 FOLR1 FOLR2 FOLR3 FOXA1 FOXD3 FOXE3 FOXS1 FPR1 FPR2 FPR3 FRK FSCB FSD1 FSHB FUT1 FUT5 FZD9 G6PC1 GABRA5 GABRA6 GABRR1 GALNT14 GALNT3 GALNTL5 GALR3 GARIN6 GARRE1 GAS2L2 GAS6 GATA4 GATA6 GBGT1 GBP3 GBP6 GBP7 GBX2 GC GCG GCKR GCM2 GCNT1 GCSAM GCSAML GDPD4 GGT1 GHDC GJA10 GK2 GLDN GLI2 GLIS1 GLIS3 GLS2 GML GNAS GNE GNG4 GP2 GPC2 GPR132 GPR15 GPR160 GPR25 GPR27 GPR42 GPR6 GPR62 GPR65 GPR78 GPRC5A GPSM2 GPX5 GRAP GRAP2 GREB1 GREM1 GRM5 GRM6 GRM8 GSDMC GSTA3 GSTA5 GTSF1L GUCA1A GUCA1C GUCY2C GUCY2D GYPE GYS2 GZMB GZMH H1-1 H1-3 H2AC13 H2AC14 H3C6 H4C11 H4C12 H4C13 H4C9 HABP2 HAND2 HAVCR2 HBB HBE1 HBG2 HBZ HCN1 HDAC1 HDAC11 HDAC7 HDHD5 HENMT1 HES6 HESX1 HEYL HFM1 HHATL HHEX HIF3A HIPK2 HIPK3 HJV HLA-DPA1 HLA-DQA2 HLA-DQB2 HLA-DRA HMG20B HMGN3 HNF4A HOXA11 HOXA2 HOXA4 HOXA7 HOXA9 HOXB1 HOXB2 HOXB4 HOXB8 HOXC11 HOXD10 HOXD11 HOXD12 HOXD3 HOXD4 HOXD8 HOXD9 HPD HPR HPX HRG HSD17B13 HSD3B1 HSPA12B HSPA2 HTN3 HTR1E HTR2B HTR3A HTR3B HTR3C HTR5A HYI HYLS1 IAPP ICAM2 IDI2 IDO1 IFI35 IFNA1 IFNA10 IFNA13 IFNA14 IFNA16 IFNA2 IFNA21 IFNA5 IFNA8 IFNB1 IFNK IFNL1 IFNL3 IFNW1 IFT140 IGF2BP1 IGFBP7 IL17A IL17RC IL18 IL18RAP IL19 IL1B IL1R1 IL1R2 IL21 IL21R IL22RA1 IL24 IL2RA IL32 IL33R IL36B IL36G IL37 IL38 IL7R IMPG1 INA INHBE INS INSL5 IQCF2 IQSEC1 IRF6 IRF8 IRX2 IRX4 ISG20L2 ISL1 ITGAX ITGB2 ITGB7 ITGBL1 ITK ITLN1 IVL IZUMO1 IZUMO2 JAML JCHAIN KAT6B KCNA1 KCNC1 KCNC3 KCNC4 KCNG3 KCNK12 KCNK17 KCNK18 KCNMB1 KCNQ1 KCNS2 KERA KHDRBS2 KHNYN KIF5B KIR3DL1 KIR3DL2 KIR3DL3 KL KLF1 KLF11 KLF14 KLHL1 KLK1 KLK10 KLK11 KLK15 KLK2 KLK3 KLK5 KLK9 KLRB1 KLRD1 KLRG1 KMO KRT13 KRT14 KRT15 KRT16 KRT17 KRT23 KRT32 KRT33B KRT34 KRT36 KRT38 KRT39 KRT75 KRT77 KRT78 KRT9 KRTAP1-1 KRTAP10-8 KRTAP11-1 KRTAP13-1 KRTAP13-2 KRTAP13-3 KRTAP13-4 KRTAP15-1 KRTAP19-2 KRTAP19-5 KRTAP20-1 KRTAP20-2 KRTAP21-1 KRTAP21-2 KRTAP26-1 KRTAP4-2 KRTAP6-2 KRTCAP3 KRTDAP LACRT LAIR2 LALBA LAMA3 LAMC2 LAT2 LAX1 LCE1A LCE1B LCE1C LCE1D LCE1E LCE1F LCE2B LCE2C LCE2D LCE3C LCE3D LCE3E LCE4A LCE5A LCN1 LCN6 LDB3 LECT2 LEFTY2 LEP LGALS2 LGALS8 LGSN LHCGR LILRA2 LILRA3 LILRA4 LILRB2 LILRB3 LINGO2 LIPF LMAN1L LMO2 LMO7 LMTK1 LPA LPAR3 LPCAT2 LPO LRMDA LRP2BP LRRC17 LRRC3 LRRC61 LRRC75A LRRC8C LRRN4 LTA LTB4R LTC4S LY6K LY75 LY9 LY96 LYLDT1 LYPD5 LYVE1 LYZ LYZL2 LYZL4 LZTS1 MACROH2A1 MAG MALL MAP3K14 MAP3K20 MARCHF10 MARCKSL1 MARCO MAS1 MAS1L MASP1 MBL2 MBP ME1 MEP1A MEP1B MEST MGMT MGP MLANA MLIP MLNR MLX MMP13 MMP14 MMP19 MMP20 MMP26 MMP3 MNDA MOG MOGAT2 MPO MPP7 MPZ MRC1 MRGPRX1 MRGPRX2 MRGPRX4 MROH7 MRPL41 MS4A1 MS4A12 MS4A2 MS4A3 MS4A6A MS4A6E MSC MSH3 MSR1 MSX1 MSX2 MTNR1B MTSS1 MTTP MTURN MUCL1 MX2 MYCT1 MYF5 MYH1 MYH4 MYH6 MYL2 MYL4 MYL5 MYO1A MYO1B MYO3A MYOC MYOZ3 MYRF NAT2 NAT8 NECAP1 NEFH NEFM NETO1 NEUROG1 NFAM1 NFE2L3 NFKBIB NHERF2 NHLH1 NHLRC1 NINJ2 NKX3-1 NLRC5 NLRP10 NLRP11 NLRP14 NLRP5 NLRP8 NMBR NNMT NOMO1 NOP53 NOS1 NOTCH4 NPC1L1 NPFFR2 NPPA NPR3 NPTX2 NPY NR0B2 NR1H4 NRDE2 NRXN3 NTF3 NTN3 NUAK1 OAS1 OAS2 OBP2B ODAM OLFML2A OLIG3 OLR1 ONECUT2 OPN5 OPRPN OR10A4 OR10A5 OR10J1 OR12D2 OR12D3 OR1A2 OR1D2 OR1E2 OR1G1 OR2A4 OR2B2 OR2F1 OR2L13 OR2W1 OR51B4 OR5I1 OR5P2 OR5V1 OR6A2 OR7A5 OSBPL5 OSCAR P2RY6 P4HA3 PADI4 PANX3 PAOX PAPPA2 PAQR4 PARP12 PATE1 PATE2 PAX4 PAX9 PCBP3 PCDHB12 PCDHB15 PCDHB16 PCDHB2 PCDHGB4 PCDHGB7 PCDHGC5 PCOLCE PCSK6 PDCD1LG2 PDE4C PDE6B PDE6C PDGFRA PDGFRB PDILT PDLIM2 PDYN PENK PGK2 PGLYRP3 PGR PHF20 PHLDA1 PHOX2B PHTF1 PI15 PI3 PIGR PIP PIP4K2A PIPOX PITX1 PITX2 PKD2 PKDREJ PKHD1 PKLR PKMYT1 PKN1 PKP1 PKP2 PLA2G1B PLA2G4E PLAT PLCB2 PLCE1 PLCL1 PLCZ1 PLEK2 PLEKHA4 PLEKHN1 PLEKHS1 PLGLB2 PLS1 PLSCR2 PLXNB1 PMAIP1 PNLIP PODN POPDC2 POT1 POU1F1 PPARG PPP1CA PPP1CC PPP1R3A PPP1R3B PPP3R2 PRAC1 PRAMEF1 PRAMEF2 PRB2 PRB4 PRDM14 PRDM7 PRG2 PRG3 PRG4 PRKCB PRKD2 PRLHR PRLR PRODH2 PRPH PRPS1L1 PRSS1 PRSS16 PRSS2 PRSS50 PSD4 PSG4 PSG9 PTGDR PTGDR2 PTGDS PTGER2 PTGER3 PTGES PTGFRN PTH PTH1R PTH2R PTP4A3 PTPN22 PTPRD PVALB PYGM PYGO1 PYHIN1 PZP RAB34 RAB37 RAG1 RALBP1 RALGDS RARA RASGRF2 RASL10A RAX2 RBP1 RBP3 RCAN2 RDH5 REG1A REG1B REG3A RELCH RELN RETNLB RFLNA RFPL1 RFPL3 RFX6 RGCC RGPD5 RGS10 RGS14 RGSL1 RHAG RHBDD1 RIBC2 RIMS2 RIMS3 RIN2 RIPK3 RLBP1 RLN3 RMDN2 RNASE1 RNASE2 RNASE3 RNASE6 RNF133 RNF149 RNF186 RNF207 RNF217 ROR2 RPL26L1 RPL39L RPL3L RSPH6A RTKN RUNX2 RUNX3 RXFP2 RYR2 S100A1 S100A10 S100A12 S100A16 S100A2 S100A8 SAA1 SAA2 SAA4 SACK1F SALL4 SAMD7 SCAF11 SCARA5 SCGB1D1 SCGB1D2 SCGB3A1 SCNN1D SCP2D1 SDR16C5 SDR9C7 SDSL SEC14L3 SEC14L4 SELE SEMA3B SEMA3F SEMA6B SEMG1 SEMG2 SERPINA1 SERPINA10 SERPINA4 SERPINA6 SERPINB1 SERPINB10 SERPINB12 SERPINB2 SERPINB3 SERPINB5 SERPINB7 SERPINF1 SFTPB SFTPD SGCZ SH2D3C SH2D4A SH3BP5 SH3TC2 SHROOM3 SIGLEC11 SIGLEC12 SIGLEC5 SIGLEC7 SIGLEC9 SIM2 SIRPB2 SIRPD SKAP1 SLA2 SLAMF1 SLAMF7 SLC10A2 SLC11A1 SLC12A5 SLC13A1 SLC13A5 SLC15A3 SLC15A4 SLC16A14 SLC16A5 SLC16A7 SLC16A9 SLC17A1 SLC17A4 SLC17A8 SLC23A1 SLC25A11 SLC25A22 SLC25A39 SLC26A3 SLC26A4 SLC27A6 SLC28A2 SLC2A14 SLC30A8 SLC34A1 SLC34A2 SLC35F3 SLC36A2 SLC36A3 SLC39A12 SLC3A1 SLC5A10 SLC5A11 SLC5A2 SLC5A7 SLC5A8 SLC67A1 SLC6A15 SLC6A18 SLC75A1 SLC9C2 SLCO1B1 SLCO2B1 SLIT2 SLPI SLURP1 SMCO4 SMCP SMOC1 SMPD3 SMR3B SND1 SNORC SNRPN SNX9 SOCS1 SOCS2 SOX10 SOX17 SPACA3 SPAG11B SPAG6 SPAM1 SPATA18 SPATS1 SPDYA SPI1 SPIC SPINK14 SPINK5 SPINT2 SPMIP5 SPMIP8 SPOCK3 SPRR1A SPRR1B SPRR2A SPRR2D SPRR2E SPRR3 SPRR4 SPTA1 SRD5A2 SST SSTR1 SSTR4 SSUH2 ST6GALNAC1 STAP1 STAT5A STATH STEAP1 STEAP4 STK32C STPG1 STYK1 SULT1C2 SULT2B1 SUMO3 SYCP1 SYK SYN2 SYNC SYNJ2 SYNM SYNPO SYT10 SYTL1 TAAR1 TAC1 TACC2 TACR3 TACSTD2 TAFA4 TAGAP TAL1 TAP1 TAS2R1 TAS2R10 TBC1D3 TBC1D3C TBR1 TBX20 TBX4 TBX5 TCF12 TCF21 TCL1A TCN1 TDRD5 TDRD9 TECTA TENT5B TERF2IP TES TEX101 TEX15 TFAP2B TFAP2E TFB1M TFF2 TFF3 TGFB3 THEM5 THEMIS2 THRB TIMD4 TINAG TJP3 TKFC TLCD1 TLCD3A TLE1 TLR2 TLR4 TLR9 TLX3 TM4SF1 TM4SF4 TM7SF2 TMC8 TMCO5A TMEM106A TMEM129 TMEM171 TMEM71 TMOD3 TMPRSS11B TMPRSS11D TMPRSS11F TMPRSS15 TNF TNFRSF10D TNFRSF1A TNFRSF4 TNFRSF9 TNFSF11 TNFSF13B TNFSF15 TNFSF9 TNNT1 TNP1 TNXB TOB1 TOX2 TP53I3 TP53TG5 TP73 TPRG1 TPTE2 TRDN TREM1 TREML2 TRHDE TRHR TRIM15 TRIM22 TRIM31 TRIM38 TRIM40 TRIM49 TRIM58 TRIM63 TRIM69 TRIM74 TRPA1 TRPM2 TRPV3 TRPV6 TSHB TSPYL5 TTLL3 TTLL6 TTPAL TTR TUBA1C TUBB6 TWSG1 TXK TYR UAP1L1 UBD UBXN10 UCN2 UGT1A6 UGT1A7 UGT2A1 UGT2A3 UGT2B11 UGT2B28 UGT2B4 UGT2B7 UHRF1 ULK2 UMOD UNC45B UNC93A UPK1A USH1C USP6 VAX2 VN1R2 VNN1 VPREB1 VRK2 VSTM1 VSX2 VTI1A WFDC10B WFDC11 WFDC12 WFDC13 WFDC2 WFDC6 WFDC8 WFDC9 WNK2 WNT2 WNT4 WT1 XAF1 XCL2 ZACN ZBED2 ZFP41 ZFP42 ZKSCAN7 ZMYM2 ZNF146 ZNF177 ZNF22 ZNF320 ZNF536 ZNF540 ZNF541 ZNF560 ZNF683 ZP4 ZRANB1
Column: pone.0089376.s004.xlsx-Sheet1-SYMBOL
Caption: in the discovery dataset. Unadjusted and adjusted analyses essentially gave the same CpG list. **Table S2**  The complete list of 1864 differentially methylated CpG sites, their median β difference and statistical significance levels from our discovery dataset. (XLSX)  Click here for additional data file

Paper: PMC3931727
